Paper: PMC7803945
Source: Rummagene, which extracts columns of genes from supplementary tables. Genes are given as human symbols even where the study used another organism, and not in the table's order.

Column: 41598_2020_Article_80065.nxml--Genes
Caption: MHY6, and MYH7B was considerably higher than that of the other hub genes, exceeding **2**  ROC analysis results of 14 hub genesORM1ORM2NEUROG3INSM1MYBPHTRIM63MYLPFMYH6CSRP3MYH7TCAPTNNT3MYH7BHP
Genes (14): MYH7B, MYBPH, HP, TRIM63, NEUROG3, INSM1, CSRP3, ORM2, MYH6, TNNT3, MYH7, TCAP, ORM1, MYL11

Column: 41598_2020_80065_MOESM1_ESM.xls-Sheet1-gene
Caption: of kidney, prostate, bladder tumours with |log2 FC|, P-Value, etc. were shown in Tables **S1**  Supplementary Table S1
Genes (411): SPTSSB, SLC5A2, HEPHL1, LAIR2, MAGEA6, PPDPFL, GNMT, IGLL5, NRN1, AGBL1, UGT1A7, MYF5, AHSG, FDCSP, LHX8, C8B, MEOX2, SPANXB1, IGFL3, PGC, NKX2-2, DCX, UGT2B15, IRX4, MUC5B, MT1G, CST4, ASCL1, AGR3, UPK3A, OBP2A, VCX, PLEKHS1, PRSS38, PAX9, CHST6, CAPNS2, SPOCK3, HAL, SOX3, TBX5, LCN1, SORCS1, GUCA1A, NTSR2, GRM3, PGF, RPTN, PLG, KRT23, CRABP1, LRRTM4, FMR1NB, NPTX2, WIF1, FRMD7, ANXA10, APOC3, SFTPA1, MAGEB2, AK5, IGFN1, RDH16, ADH4, CUX2, SCRT1, FXYD4, SNCB, EPHA5, SIAH3, TRPV5, CCKAR, PCDH15, CRH, PYDC1, LEFTY2, RHAG, CALML3, PRSS33, KRTAP9-6, SERPIND1, GAGE2A, TH, KCNJ1, SYT4, CT55, UGT2B4, DLK1, TYR, LGALS14, CXCL17, CLCA4, SIGLECL1, HOXC12, FOXR2, SLCO1B1, KIF1A, LAMP5, AGR2, WFDC12, KRT5, SHD, SOX2, MUC2, SLC8A3, LOC102723475, UGT1A5, MROH2A, CYP2W1, OLFM4, RTL1, SLC10A1, PNOC, SLC12A1, TRPM5, NAA11, MLANA, GDF3, CFHR5, MAGEA4, KLK6, KRT79, DEFB118, SLC1A6, TSPY2, EGFL6, MAGEC2, EMILIN3, LGI1, MBL2, ANGPTL7, APOA1, ALPG, SBK2, CYP19A1, MAGEA3, UTS2R, SLC35G3, HPX, C11orf87, NOS1, RLBP1, SFTPC, PAGE2B, MAP1LC3C, H2BW2, ALLC, OR5C1, VGLL1, GSTM5, SERPINA10, SULT1C3, ITLN2, DMP1, LHX3, ARG1, CYP2A7, SERPINC1, GSG1L, RFX6, COL6A6, C1QL4, CACNA1B, SPP2, BAAT, PON1, APOH, UPK2, LTF, CFHR4, DRGX, MIA, MAGEA10, MMP10, PAGE5, PLP1, GCG, PAEP, RIMS4, SERPINA11, FRG2C, SLITRK3, PRSS41, NPHS2, GJB6, EPYC, PRG4, PMEL, PSG8, MMP13, KRT75, NGB, ELF5, CCDC187, FCRL5, ARHGAP36, PASD1, INSM1, TAT, AADAC, ALPP, NR0B1, AQP2, ALB, KCNB2, LIPI, PLA2G2F, ALDH3B2, S100G, TFF2, KCNE5, MT1M, IGLL1, GABRA3, DEFA4, PAX7, IL1R2, TMPRSS4, AKR1B15, CPB2, SERPINB5, HHATL, SCG3, LCN15, C8A, PNLIPRP3, UGT1A4, HP, CT45A1, S100A2, VAX1, PTPRT, GPX2, SPACA1, MDFIC2, TM4SF20, LHB, ITLN1, SLC6A15, KRT13, ADH1A, DAB1, SLC5A7, MAGEB1, BMP7, DCAF4L2, CYP17A1, BNIP5, MAGEA1, RTP3, KLK8, AHSP, KCNQ2, ASTN1, TRIM63, MAGEB17, HSD17B6, MSMB, ZDHHC22, MMP12, KRTAP1-1, DPPA4, IL36RN, CA10, C1orf87, FGF19, LY6D, SERPINB11, RXFP4, LPAR3, PRSS3, BMP5, CRISP3, MYBPC1, CRYAA, VSTM2A, TYRP1, AMTN, APOF, HAO1, SMPX, KLK7, DDX53, UGT2B10, KRT34, HMGA2, SYT8, ERVV-1, MUC17, CLCA1, LGR5, BPIFB4, KRTAP17-1, PTGDS, PRB4, SPDYC, TDRD15, VGF, AQP10, ORM2, ITIH2, BARX1, CTNNA2, RIPPLY1, SERPINA7, TMEM52B, IRS4, CPA1, ADAM33, SSTR5, STMN2, UNCX, F2, CYP7A1, HRG, ITPRID1, CA1, FOXN1, AGXT, C2CD4A, VIT, HCN4, FEZF2, PAPPA2, RAD51AP2, CFHR1, TSPAN10, CD177, CYP4B1, S100A7, LRRTM3, PATE1, CPLX2, LMNTD1, TMPRSS15, CRISP2, CYP26A1, AMER3, POU4F1, TNR, SFTPA2, CABP2, ABCB11, TAS2R1, PAGE4, LYPD4, ITIH1, KEL, SP9, WFDC5, HBG1, TFAP2B, LGI3, LRFN2, GOLGA6L7, SYNPR, ARL14EPL, HTR3E, CGA, CT47B1, DEFA3, ITIH3, PEX5L, MMP1, OMG, CNTFR, TNNT3, CST1, REG1B, NHLH2, PPP1R1B, CYP11B1, DSC3, LEFTY1, COL2A1, HSPB3, KERA, URAD, ORM1, GPR78, CRHR1, CALB1, MYMX, CLCA2, TCN1, ACTL6B, CNGA3, APOA5, ZIC2, TRPV6, CRYBA2, BEND2, IGFL1, CYP3A4, MARCOL, F13B, CRX, CHRNA9, SOHLH1, BRINP2, MRGPRX3, PRB2, RDH8, FETUB, GAGE1, CYP2A6, LHX2, DBX2, KISS1, F9, REG4

Column: 41598_2020_80065_MOESM1_ESM.xls-Sheet1-probe_id
Caption: of kidney, prostate, bladder tumours with |log2 FC|, P-Value, etc. were shown in Tables **S1**  Supplementary Table S1
Genes (411): GNMT, SIAH3, MAGEB17, LGR5, IGFN1, LEFTY1, WFDC5, SPP2, GAGE1, CRYBA2, CA10, KLK8, PTPRT, LTF, PASD1, C1QL4, RDH8, CT47B1, FOXR2, HMGA2, CLCA1, GAGE2A, KRT79, HTR3E, SCG3, SP9, DDX53, NAA11, PEX5L, MAGEC2, OMG, CAPNS2, STMN2, CRH, DLK1, BARX1, PRSS41, BAAT, CRABP1, DEFA3, RTP3, EMILIN3, KRT75, BEND2, EGFL6, IGFL3, PRSS3, ITIH1, NGB, MAGEB2, TDRD15, SLC6A15, FETUB, LGALS14, CUX2, GUCA1A, SCRT1, HRG, HAO1, CPLX2, ITPRID1, KCNB2, SPOCK3, LCN15, FRG2C, URAD, AGXT, MEOX2, FEZF2, CLCA2, REG4, BNIP5, APOC3, ITIH2, VCX, GOLGA6L7, PCDH15, CCDC187, LGI1, FRMD7, NTSR2, SFTPA2, VSTM2A, CACNA1B, PRSS38, PLP1, MLANA, F9, FOXN1, DBX2, LAMP5, LY6D, ALB, TSPY2, MROH2A, SERPIND1, ANXA10, SLC10A1, HSPB3, KCNQ2, SOX2, PAX9, DMP1, PPDPFL, CRHR1, SLC5A7, NPHS2, LHX2, CYP11B1, LGI3, SERPINB11, TRPV6, MYMX, SLC12A1, MARCOL, CLCA4, RDH16, LHB, DSC3, KISS1, PAPPA2, TFAP2B, TAT, INSM1, RFX6, ORM2, CPB2, MAGEA10, PAX7, PAGE2B, TAS2R1, CFHR1, KRT13, MAP1LC3C, SPACA1, KRT5, HCN4, PLA2G2F, RXFP4, KLK7, SHD, PGC, CHST6, MT1G, LAIR2, F13B, ITIH3, SLC1A6, SYT8, IL36RN, TMPRSS4, SYT4, CYP19A1, CD177, CRX, OLFM4, MMP10, SLC8A3, IGLL5, FMR1NB, UGT2B10, CYP7A1, AMER3, TNNT3, TRIM63, DPPA4, NR0B1, PNOC, AGBL1, IRX4, SPDYC, AGR2, HPX, SERPINA11, BRINP2, CCKAR, LRRTM3, TM4SF20, RLBP1, SERPINA10, KRT34, ITLN2, C1orf87, CST1, GCG, SLC5A2, GJB6, VGLL1, APOA5, DRGX, IRS4, IGFL1, KRTAP1-1, PNLIPRP3, AK5, KIF1A, ALDH3B2, GSTM5, CTNNA2, TMPRSS15, LEFTY2, PMEL, SULT1C3, ARL14EPL, VIT, CGA, WIF1, SERPINA7, RPTN, AQP10, UNCX, DCAF4L2, IGLL1, UGT1A4, SAXO3, PLG, PAGE4, TYRP1, TYR, TRPV5, CFHR5, ORM1, HSD17B6, ALLC, PATE1, BMP5, PAEP, LMNTD1, LCN1, NRN1, APOH, PRG4, NHLH2, IL1R2, MYBPC1, ALPG, GPX2, SMPX, AGR3, PRB2, SPANXB1, RTL1, AQP2, PAGE5, MMP13, CYP2W1, LPAR3, MAGEA1, LRFN2, LYPD4, CYP17A1, FDCSP, VAX1, ASCL1, KEL, ACTL6B, TCN1, LOC102723475, MSMB, BPIFB4, MUC2, HHATL, OR5C1, SLC35G3, ZIC2, CABP2, CYP2A6, C2CD4A, CXCL17, ANGPTL7, CYP4B1, SLCO1B1, KLK6, MUC17, ITLN1, F2, CRISP3, SERPINC1, H2BW2, PGF, PSG8, UGT2B15, CPA1, MMP1, UGT1A7, SSTR5, MAGEB1, CRYAA, TNR, GRM3, S100A2, CA1, RIMS4, UPK2, FXYD4, CALB1, DEFB118, MRGPRX3, DCX, PTGDS, CRISP2, MT1M, PPP1R1B, HBG1, SBK2, LRRTM4, FCRL5, DAB1, CHRNA9, KCNJ1, CALML3, SOX3, GABRA3, POU4F1, C8B, ADAM33, ALPP, MIA, SORCS1, NOS1, AKR1B15, GPR78, PYDC1, TBX5, CT55, SOHLH1, LHX3, MBL2, EPHA5, NPTX2, KERA, APOF, AHSG, PRSS33, HOXC12, CYP3A4, NKX2-2, VGF, CYP2A7, SYNPR, LIPI, AHSP, MAGEA3, SFTPA1, MYF5, ABCB11, ELF5, CST4, RHAG, TSPAN10, TMEM52B, TFF2, WFDC12, SNCB, SFTPC, KCNE5, CFHR4, ERVV-1, HEPHL1, ADH4, CYP26A1, AADAC, ASTN1, PLEKHS1, KRTAP9-6, S100A7, COL2A1, KRT23, EPYC, UGT2B4, CNGA3, PRB4, RAD51AP2, HP, REG1B, CT45A1, SPTSSB, ARG1, HAL, SLITRK3, TRPM5, KRTAP17-1, APOA1, C8A, ADH1A, RIPPLY1, AMTN, ZDHHC22, COL6A6, FGF19, GSG1L, MUC5B, LHX8, DEFA4, S100G, OBP2A, MAGEA6, MMP12, PON1, MDFIC2, UPK3A, TH, MAGEA4, CNTFR, GDF3, ARHGAP36, SERPINB5, SIGLECL1, C11orf87, BMP7, UTS2R

Column: 41598_2020_80065_MOESM2_ESM.xls-Sheet1-gene
Caption: Supplementary Table S2
Genes (309): LHX5, ZIC4, MYH7, TNNT3, PRB4, C10orf71, GKN1, FABP6, SPAG11B, KRT83, APOBEC2, PRAME, MYL3, STRIT1, KRT6B, GABRG1, RAX, PRDM9, HHATL, CELA3B, MYH8, LRTM1, THRSP, VWC2, CACNA1I, MUSTN1, KRT75, PITX3, DDX4, PPP1R3A, MGAM2, RPTN, SEMG1, MAGEA6, PRR27, AQP12B, SCEL, COX7B2, HTN3, MYL11, SCN1A, DGKK, DEFA6, MYOM3, CSAG1, CBLN2, PCSK9, ODAM, SERPINA9, CARD18, FMR1NB, WFDC13, MYO18B, CALML3, HAO2, SAA2-SAA4, LMOD2, ZPLD1, OTOR, TRIM72, ABCB5, HJV, KLB, CDH20, SPAG17, MYBPH, CRHR2, CDC20B, CASQ1, DPEP1, PAX7, PTPRR, MYL2, UCN3, GPR52, ASB18, ANKRD2, MYPN, SLC6A19, TRIM31, UPK1B, GJB7, GLYATL3, PRSS56, LMOD3, MT4, PADI3, USH1C, CALML5, NNAT, IGSF10, DGKB, KLHL40, CHGB, SYNPO2L, INS, MYH7B, DEFA5, DSCAM, TSBP1, SMCO1, CLCA4, TRPA1, CHRND, REG3A, FCRL4, OR1N2, PPY, OTOP1, SDR16C5, KLHL41, CA3, SOX1, PTPRQ, SPRR3, SAA2, SCRT1, LIPN, ANO3, MYOZ2, ECEL1, PNMA5, CCDC63, TRIM63, CLCA2, LY6G6C, MYLK2, TMPRSS11B, PPP1R27, CEL, FAM216B, TCAP, OR52E8, MYF6, NWD2, CYP26A1, EPYC, MROH2A, TRIM49, TNNT1, POU4F1, TG, MYH6, SP9, PRSS55, LRRC15, WFDC12, KIR2DL1, TNNI2, AMBN, C6orf15, CLCA1, ZNF716, SGCZ, SUCNR1, SMYD1, TDO2, GRP, CFC1, SLC38A8, CA10, SLCO6A1, PIP, S100A7, H3Y1, IGF2, IVL, CACNA1S, ANKRD34C, RPL3L, OSTN, TECRL, C1orf105, CSRP3, SMPX, SLC6A4, TRDN, SERPINB12, REG1A, CABS1, MAGEA12, GBX2, NKX3-2, OBP2B, CRX, MAGEA4, DAPL1, XIRP1, TNNC1, AGBL1, TRH, FNDC7, CKM, RD3, MYOT, AZU1, ACTN2, TGM4, FGF4, VWA5B1, DUSP29, PCSK1, ZIC1, CIMIP1, LIPF, CIDEA, MYH3, SLC6A18, MYOD1, CYP3A4, IQCM, CIBAR2, GUCA2A, GABRG2, SCRT2, ALB, MYL1, CSAG3, SPZ1, TNNC2, MYOZ1, AICDA, HTR3C, TRPM5, CRABP1, KRTAP13-2, LY6L, CFHR5, DKK4, DBH, SST, MCHR1, CHRNG, COX6A2, NEUROG3, IDO2, TAC3, STAC3, PCDH11Y, FAM163B, COL11A1, UNC45B, TRPC5, RTP3, ACY3, CXCL5, IL17A, RBM46, KIR2DL3, SLC46A2, TNNI1, RS1, C10orf90, TNR, VGLL2, FBXO40, MAGEA3, LCT, FGF3, SPINK1, ACTL6B, SPSB4, NPPC, DHRS7C, IGFL2, REG4, MS4A15, BBOX1, RNF17, ASB10, PRKAG3, VPREB1, CAV3, H3C11, METTL21C, KCNJ16, SNTN, FGF19, NRAP, MYOG, TPTE, FABP4, CA6, ANKRD1, AMER3, CYP2B6, TM4SF20, LIPC, AMPD1, CSAG2, SERPINB4, FGB, BARHL1, SLN, GC, UGT1A8, MC4R, DCAF4L2, DDX53, DRGX, CYP1A1, ACTA1, CD5L, MAGEA1, PAGE5, OR2T10, OTOG, C13orf42, GRXCR1

Column: 41598_2020_80065_MOESM2_ESM.xls-Sheet1-probe_id
Caption: Supplementary Table S2
Genes (311): PNMA5, PRSS56, CARD18, DAPL1, MYOT, CSAG3, SMCO1, IGSF10, DUSP29, H3Y1, LMOD2, C10orf71, GJB7, OR52E8, CASQ1, GC, TCL1A, PCSK9, DKK4, MYL3, GRP, MYL2, CAV3, CD5L, ZPLD1, CSAG1, AICDA, HTR3C, OTOG, OR1N2, APOBEC2, TM4SF20, TRPC5, ANKRD34C, KCNJ16, MYH7B, TRDN, SCEL, NPPC, DHRS7C, FBXO40, CEL, NKX3-2, RPL3L, EPYC, SLN, SLC6A18, MC4R, ASB10, GLYATL3, CHRNG, GBX2, KRT6B, SYNPO2L, NEUROG3, PRSS55, INS, TRH, KLB, COL11A1, GKN1, BBOX1, MAGEA1, HTN3, OTOP1, MAGEA12, PCSK1, CXCL5, TNNT3, CCDC63, SCN1A, BARHL1, DPEP1, ANO3, SMPX, OBP2B, FABP6, ACTN2, STAC3, FGF19, SDR16C5, S100A7, RD3, PPP1R3A, LIPN, CSAG2, CHRND, MYL1, MGAM2, LHX5, ZIC4, POU4F1, MYOG, FNDC7, PRAME, FGF4, METTL21C, SPAG11B, TNNC2, TGM4, PITX3, SEMG1, TRPM5, TRIM49, MYH7, CELA3B, AMER3, LIPF, TSBP1, SGCZ, CKM, FABP4, DDX4, MYL11, PRR27, ABCB5, TCAP, ACTA1, NRAP, TRIM63, CHGB, TRPA1, CLCA1, PRKAG3, MYH8, OR2T10, CLCA2, REG3A, DGKB, MYH3, FCRL4, CRHR2, ANKRD1, LMOD3, PTPRR, VGLL2, IGFL2, PADI3, CLCA4, TPTE, C1orf105, SCRT1, KLHL41, RBM46, DRGX, CYP26A1, REG4, DSCAM, DCAF4L2, CFHR5, CDC20B, PIP, UCN3, XIRP1, PTPRQ, CBLN2, SLC38A8, ACY3, MYOD1, CA3, RTP3, ALB, CACNA1S, TDO2, MT4, COX7B2, MYOM3, CFC1, PAX7, SST, UPK1B, SAA2, TNR, CA6, KRTAP13-2, GABRG2, UNC45B, IDO2, CYP2B6, DBH, AMBN, MYH6, FGB, GPR52, CABS1, SPAG17, ANKRD2, TNNI2, MAGEA4, VWA5B1, CALML5, CIDEA, LRRC15, CIMIP1, CDH20, SOX1, CYP1A1, MAGEA3, DGKK, MYLK2, SNTN, SUCNR1, FMR1NB, ASB18, SCRT2, TNNT1, GUCA2A, CYP3A4, SPRR3, REG1A, LY6L, MYOZ1, RNF17, TRIM72, H3C11, SLC6A19, CRABP1, TAC3, ACTL6B, MUSTN1, IQCM, AZU1, PPP1R27, DDX53, KIR2DL3, IL17A, AQP12B, OTOR, RS1, MYOZ2, FAM163B, TECRL, MYO18B, TNNI1, WFDC12, MS4A15, SP9, TNNC1, MCHR1, MYBPH, PCDH11Y, KRT75, CALML3, HHATL, MYF6, ECEL1, USH1C, SLC6A4, PRB4, C6orf15, SERPINB4, COX6A2, VWC2, SAA2-SAA4, SPSB4, CRX, TMPRSS11B, GABRG1, SPZ1, RAX, ZNF716, AMPD1, NWD2, IGF2, ZIC1, SLC46A2, MROH2A, STRIT1, OSTN, LIPC, SMYD1, SERPINB12, SERPINA9, IVL, RPTN, SPINK1, KRT83, MAGEA6, TG, LRTM1, LCT, WFDC13, PDE6H, HJV, CACNA1I, FAM216B, KLHL40, NNAT, PAGE5, THRSP, SLCO6A1, GRXCR1, PRDM9, ODAM, C13orf42, VPREB1, C10orf90, FGF3, CA10, UGT1A8, PPY, CIBAR2, TRIM31, AGBL1, DEFA6, HAO2, LY6G6C, KIR2DL1, CSRP3, DEFA5, MYPN

Column: 41598_2020_80065_MOESM3_ESM.xls-Sheet1-GENE
Caption: of kidney, prostate, bladder tumours with |log2 FC|, P-Value, etc. were shown in Tables S1–**S3**  Supplementary Table S3
Genes (780): TMPRSS11B, DNAJC5G, TCEAL5, KRT72, AVP, CALCA, LIPF, GAL3ST3, KRT6A, RTP1, GRXCR1, GOLGA8M, KRTDAP, SCRT1, PNMA6E, TAS2R1, DEFA6, ATP1A2, PAX1, KRT85, DEFA5, ASPRV1, KRT9, BTBD17, VSX2, KRTAP2-3, REG3A, HP, IP6K3, SELL, SLC28A2, XIRP2, ASCL1, OXTR, MEGF10, BLK, H3C2, IL36RN, TNN, SYT6, KRT1, CPA2, SLC2A2, MAGEL2, CNTN6, GBP6, NPSR1, FGF20, CST1, TGM3, PNMA5, KRT25, MS4A15, SLC35D3, PHOX2B, CACNG6, IL38, DCAF8L2, TCEAL6, AIRE, IGFBPL1, SLC22A9, SEMG1, MGAT5B, DDX53, TUNAR, BARHL1, DLGAP1, FEZF2, ANGPTL5, CTCFL, REG1A, OTOGL, NTS, ADGRD2, INSM2, PAGE2B, SOX14, TRPM3, SPRR2A, C1orf94, BMX, MSMB, KCNJ3, KRTAP3-2, KCTD8, TMPRSS15, ZIC3, F2, ATOH1, KCNC2, IL33R, ENPP1, MYH7, KRTAP1-5, FEV, TRH, NLRP7, KRTAP8-1, KRTAP3-3, TSBP1, MGAM2, SLC22A2, MYBPC2, PRDM9, GLYATL2, GPR32, SPZ1, AKR1B10, NAA11, MYMK, TMEM179, FAM9B, IL25, PDCL2, DPP10, GGTLC3, MUC6, GSG1L, ZIM2, SLURP1, DSC1, POU3F3, KCNJ18, KLK11, CSRP3, PRLHR, RHBDL3, ENDOU, PRSS1, PLA2G4D, SPRR2B, MS4A1, ASCL3, PYDC1, PRL, DNAH9, KRTAP1-1, RAG2, NCAN, DCSTAMP, SYT3, UTS2, DAO, TRPM1, ERVV-2, KRTAP2-4, INSRR, FBXO40, HTR3A, KRTAP19-5, CR2, SLC34A2, ALPG, UGT2B15, AQP2, NNAT, DKK4, CD22, BEND4, FTHL17, EVX2, C14orf180, CGB8, LCE2C, GPC3, HBE1, LCE1C, LCE2D, RALYL, FABP12, PNLIPRP3, NEUROD2, FLG2, CCER2, HEPACAM2, GJD2, FCER2, RGS13, KCNK16, KLK14, SERPINA9, TMPRSS11F, SELENOV, ESRRB, DNMT3L, SPHKAP, CD8B2, MMP13, TCAP, PSG7, SLC47A2, H2BC17, ARL14EPL, VGF, SORCS3, C7orf33, STRIT1, CFAP107, ZP4, HTR3C, TAAR1, DPPA3, PRSS2, CLEC4G, CHRM1, SERPINA11, PCDHA6, COL2A1, PIK3C2G, TTR, H3C1, FMO2, CYP1A2, KRTAP13-2, KRTAP2-2, ASB4, TENM1, CBLN2, LRRC53, SSX1, FGF4, GALNTL6, LIN28A, USH2A, CD1C, DPPA4, PRR35, TSHR, SLC13A5, KRTAP13-1, CLDN2, ANGPT4, KCNG4, LEAP2, PRR32, INSM1, PCDH15, VRTN, KRT86, AMER3, UBL4B, CNMD, HCRTR2, SYT4, CACNG2, KRTAP20-2, RAB44, GJA8, CLSTN2, SLC5A8, C6orf15, ETNPPL, GPHA2, LGALS14, FOXI1, P2RX3, LGALS16, SST, NPAS4, KRTAP6-1, CRHBP, SLC18A3, POU3F2, PPY, NEUROG3, ADAM2, H2AC12, KCNQ2, GDF5, SLC7A3, SLC32A1, DCAF8L1, CYP1B1, INS, NPHS2, HMX1, LCE3A, CPB1, SP9, SEMG2, H2AC7, CHRND, CLDN17, DDX25, THRSP, CRNN, ZNF729, OR51B4, KRT38, IRX1, PHF21B, COX8C, HNF1A, BPIFB1, ODF1, PYY, MCHR2, ZNF804B, TSPY3, DAZ1, CGB3, OCA2, KRTAP2-1, H4C2, H2AB1, BEST3, HMGCLL1, SSX3, FOLR1, NRAP, SMR3B, H1-3, AMELX, CHD5, AFP, SLC17A8, BEST2, SERPINA12, MYBPH, SPANXC, RGS7, FGF8, PGA5, DMRTC2, HAO2, H1-5, MYL7, KRTAP7-1, ORM1, C22orf42, ZNF676, CXCL5, CPLX2, NOS1, PON1, MEP1A, FOLR3, SPATA21, GCG, SPINK2, TSPY2, PROK1, C2orf78, SPINT3, ORM2, GADL1, GLYATL1, H2AC16, VIP, ADAD1, CLRN1, SMIM43, KRTAP26-1, SFTPD, COL20A1, TAFA1, DYNAP, CLVS2, TMEM229A, H2AC4, ALPI, AKR1B15, KRTAP19-3, SYNGR4, LY6G6C, APOA2, NDST4, KPRP, MMP20, GPR12, STRA8, NKD1, ABCG2, BRINP3, AQP4, CABP2, PRSS57, SPIC, PAX2, MYOC, KCNJ16, LY6H, NLRP12, ERICH3, SRD5A2, H3C3, NEUROD6, CD244, TMEFF2, NRSN1, SLC39A5, GKN1, H2AC13, RFPL4B, RIMBP2, SOHLH1, MYH6, AKNAD1, SERPINB12, SLC5A5, CDH16, CPSF4L, KRT2, PRR20G, GSX2, SLC8A3, KRT77, LRTM2, FER1L5, HHIPL2, DPP6, MAB21L1, TM4SF20, ARHGAP36, CYP1A1, FMR1NB, PTX4, RHOXF2, POTEC, LCE3D, NPY, OTX2, CLEC18C, BSND, TPO, IL36B, KRT40, DCC, H1-4, FIBCD1, MYH7B, H3Y1, ABHD12B, SLC17A4, ASTN1, KRT34, HOXC12, PRR18, KIR2DL1, UGT2A1, FABP3, HMHB1, CACNB4, NR0B2, TARM1, PPEF2, AADACL3, PIP, GFY, CACNA1E, CHRNA9, KRTAP19-7, CT55, NTSR1, ADCY8, OR3A2, TMEM196, FLG, CA10, H2AC21, DPRX, LY6G6D, OLFM4, UNC5D, OBP2B, ADRA1A, AADACL4, ALK, DBH, LGALS12, CIMAP1D, FTMT, H4C13, OTOP3, KRTAP17-1, H2BC13, SLC16A12, KRT84, MMP9, KRT36, NMRK2, MAGEB17, CCKBR, NPPB, KRT33B, CIMIP1, CT45A1, GP6, AKR1C4, SPTA1, SLC22A8, H3C7, SFTPC, LYVE1, LHX3, SHISA9, ADH1C, PRR27, NEUROD4, OCSTAMP, VSIG1, POTEG, CYP2A6, SCGN, IFNK, PCSK2, MUC21, FREM3, XAGE5, PADI4, CYP26A1, KRTAP21-2, DLX2, PLD5, CT83, OR6C70, LHX9, CLDN6, SFTPA1, DACT2, VCX2, PSG5, EPYC, ADAM18, MS4A10, KLK12, KLK2, MT4, SMIM18, NOTUM, SPANXB1, CEACAM7, SIAH3, EDN3, UNCX, ISL1, CTRB1, KRTAP20-1, KCNA1, AICDA, CYP2B6, TAF11L12, MAGEB6, FCRL5, OTOP1, LRRC38, KIF19, DPYS, NSG2, MRGPRX3, RGS21, LBP, CDH9, LCN6, H3C11, NEFL, LCN10, BEX1, LCE2B, LIX1, DYDC2, LRTM1, LY6L, CHRNA6, PRKCG, PGLYRP3, LMX1A, H2BC3, TINAG, GRK1, FAM25A, IL37, NR0B1, H2AC14, CLEC18B, RIMS4, NPHS1, SERPINB11, OR6C1, CGA, CCL20, CSF3, THPO, RTL1, MUCL3, IL13RA2, TCERG1L, DPEP3, CNR2, DSG4, BAAT, OR56A3, MRGPRX1, MYO15A, CALHM1, MLC1, GALNT9, STAP1, PAX5, INSL6, LCT, DEFB4B, CD177, CYP2F1, KRT6B, PSG6, KRTAP11-1, SYCP1, SPANXD, NR5A1, SBK3, HCN1, MYL11, FGF23, DSG3, SKOR1, DEFB4A, CHGB, KLHL1, ACP3, ARPP21, KRTAP4-7, DRGX, S100A3, KRTAP13-4, POU4F3, GP2, B3GNT6, SLC7A10, RFPL2, DLK1, STAC2, RPTN, TCF23, BPIFC, CELA3A, NHLH1, KLHDC8A, KRT35, MAGEB10, HTRA4, RNF186, HEPHL1, KLK6, GPX6, SCRT2, H2AC17, PRSS54, H4C5, PLAAT2, GRIK3, H4C4, KRTAP19-1, OTOP2, PHGR1, PRB2, H4C3, CALCB, KCNH6, UGT3A1, CLDN19, PRSS37, TM4SF4, CADM3, CPN1, DSG1, KRT10, SLC17A3, SNTG2, GRM3, IRS4, MAG, CCL25, TTC9B, DCAF4L2, TCL1B, REDIC1, GDAP1L1, FOXN4, VPREB3, KLHL14, SMCP, BTG4, ERVW-1, VWC2, FCAMR, MMP3, IL36G, FOXI3, RHOXF2B, TUBA4B, FABP2, LVRN, PCDH11X, KLK5, GC, SHISA3, FGF9, ASIC2, SCN11A, SLC5A11, BRS3, KCTD4, CACNG7, PHOX2A, CALB1, SPINK6, NKX2-3, SPATA3, UCMA, CDH17, IBSP, LRRC10, TTC29, LRRTM1, TAGLN3, SLC12A3, HDGFL1, FGFBP2, FOXR1, GUCA1C, NLRP8, PSG2, ALDH1A1, CHI3L1, PRSS56, CLEC18A, SUN3, KRTAP4-6, SOX1, MUCL1, CYP26B1, GPR83, IL22RA2, AADACL2, SPRR2E, SLC10A1, TMPRSS11D, CASR, LCE1F, QRFPR, NIBAN3, UBE2U, ENTPD8, CD79B, SVOP, TSPY1, TERB2, PIWIL1, FABP7, SCN10A, ASZ1, KRT28, TAS1R3, CEACAM16, FBN3, SLC7A14, ZNF705A, AGTR2, HAO1, RTL9, NELL2, ATP4B, KRTAP1-3, LRAT, GMNC, CTRB2, H4C1, RNF113B, GFRA1, KRTAP4-9, NLRP5, SHC4, KLK3, UNC13C, HTR6, HAS1, CNTN2, ATCAY

Column: 41598_2020_80065_MOESM3_ESM.xls-Sheet1-probe-id
Caption: of kidney, prostate, bladder tumours with |log2 FC|, P-Value, etc. were shown in Tables S1–**S3**  Supplementary Table S3
Genes (785): INSRR, LCT, PNLIPRP3, KRT77, CLDN17, KRT35, GP6, TMPRSS11F, MMP9, PADI4, CYP2B6, KRT10, ALPG, PRL, DPPA4, SPATA21, KCNQ2, DLGAP1, BEX1, LGALS12, KRT25, MCHR2, NLRP5, GC, FOLR3, KRTAP26-1, PSG6, GJD2, ASCL3, SYT3, BMX, GPR12, PRSS2, DDX53, PDE6H, XIRP2, FAM9B, NSG2, SLC5A11, SEMG1, PHOX2B, TERB2, PRSS1, PRSS37, AQP4, GPX6, LCE2B, AICDA, PIK3C2G, KCNJ18, ALK, CPB1, RNF113B, CACNB4, KCNJ3, SMR3B, AKR1B15, SP9, TSPY1, FBN3, H4C1, MMP3, H4C5, KCTD8, PRLHR, KPRP, PCDH11X, NAA11, MGAM2, ETNPPL, MAG, RPTN, H4C13, CD79B, MS4A15, UTS2, POU3F3, NPHS2, BTBD17, ENPP1, SLC5A5, KRTAP2-3, TCERG1L, LCN6, KLK11, TAS2R1, KCNA1, AADACL4, VSIG1, CACNG6, MSMB, KRTAP7-1, GPR32, ENTPD8, PRB2, NPAS4, OR56A3, DYDC2, SCGN, BLK, HTRA4, LY6L, NRSN1, KRT9, IRX1, CACNA1E, H3C7, CPA2, PLAAT2, MYH7B, SLC10A1, CACNG2, SPINK2, SPANXB1, OR6C70, SMIM18, ENDOU, ALDH1A1, CRHBP, PPY, GP2, RAG2, TAAR1, SLC35D3, SLC7A3, GPHA2, OR51B4, SLC18A3, KCNK16, KCNC2, LIX1, SPANXD, H2BC17, NPHS1, MGAT5B, PAX1, DCAF8L1, ADCY8, SPRR2E, GCG, SLC12A3, SOX14, CHRND, CYP26A1, FBXO40, TTC29, UGT2B15, SFTPC, CHGB, PSG2, TUNAR, TARM1, FCAMR, SERPINB11, GFRA1, TSPY2, CTCFL, GJA8, SLC2A2, CPSF4L, NNAT, STYXL2, IL36G, PLA2G4D, REG1A, HAS1, CDH9, ABCG2, FABP2, PCDH15, CTRB2, SEMG2, OR6C1, SLC17A8, CHI3L1, MUC21, TCF23, NEUROD4, H2AC13, SLC8A3, ADAD1, KRTAP20-2, STAP1, FABP12, RIMS4, MAB21L1, CPN1, MT4, CLDN2, CR2, TM4SF20, IL25, OCSTAMP, NRAP, OBP2B, MAGEB6, ADGRD2, PHOX2A, TMEFF2, ASPRV1, SLC7A14, LRAT, ZIC3, KLK6, CLSTN2, CALHM1, HTR3A, MAGEB17, THPO, EVX2, SPTA1, ODF1, KRTAP2-2, HOXC12, PRSS57, LRTM1, POU3F2, OCA2, KRT1, VRTN, ASTN1, ATOH1, GRXCR1, DCAF8L2, KRT2, AGTR2, APOA2, PHF21B, SERPINA9, CLEC18B, CD8B2, MMP20, KIF19, CD244, CDH17, MYBPC2, ADAM2, FOXI3, SPZ1, CYP2A6, SIAH3, SPINK6, ZP4, HAO2, TRPM1, ERICH3, HEPHL1, TCL1B, AMELX, STAC2, KRT28, DSG3, NDST4, ERVW-1, EDN3, CD1C, SVOP, RHOXF2B, FMO2, FABP7, SERPINB12, CT45A1, HP, THRSP, FGF23, FOXN4, ESRRB, KRTDAP, H2BC13, MYH7, PYDC1, DRGX, ASCL1, CABP2, OTOP3, FGF4, AVP, SELENOV, DDX25, SERPINA12, REG3A, SSX3, DKK4, AADACL3, NEUROG3, CT55, TAGLN3, KRTAP21-2, PRR32, DPP10, TAFA1, GUCA1C, ZNF804B, TCL1A, ATCAY, CCL25, HDGFL1, KRTAP8-1, TMEM179, NEUROD2, IL36RN, DPRX, KRT84, KLK12, KLHL1, KRTAP19-3, GALNT9, MYO15A, IL22RA2, LEAP2, SELL, OTOGL, H2BC3, TTR, KLHDC8A, KRTAP19-7, KRT34, ARHGAP36, DLX2, DNAJC5G, SST, GRIK3, CHD5, SLC17A4, SKOR1, KRT36, PNMA5, DMRTC2, RFPL2, KLK14, PGA5, UNC13C, VWC2, H2AC4, OTOP2, CLEC4G, LY6H, ZNF705A, CHRNA6, LVRN, GFY, LGALS16, UNCX, SPRR2A, TINAG, IBSP, DAO, PDCL2, CPLX2, ACP3, SOX1, KRTAP4-7, DSG4, KCTD4, GOLGA8M, CTRB1, GRK1, AKNAD1, PRDM9, GDF5, HCRTR2, UBE2U, PRR27, SHISA3, MYMK, FOXR1, KCNG4, LY6G6C, CGB8, FOLR1, COL2A1, INSM2, NTSR1, CEACAM7, KRT86, CNR2, PGLYRP3, DSC1, IFNK, CRNN, CIMAP1D, ASZ1, SYT4, SPATA3, CLDN6, KRTAP2-4, HTR6, PRR20G, CCL20, LCE2D, FLG2, MUCL3, UGT2A1, SLC7A10, LYVE1, SLC17A3, LCE2C, CYP26B1, FEZF2, DLK1, H2BC10, KRT6A, KRTAP1-5, CADM3, TCAP, LCE3D, SLC47A2, CYP1A2, RNF186, SORCS3, RGS21, TCEAL5, GGTLC3, SYNGR4, SLC32A1, TMPRSS11B, RHBDL3, COL20A1, TTC9B, KRT85, CALB1, CHRNA9, SFTPD, POTEC, NEFL, CYP2F1, NOS1, FMR1NB, UNC5D, MAGEB10, SMCP, RGS7, IGBP1C, HTR3C, H4C3, OXTR, MEP1A, KRTAP13-1, PSG5, C22orf42, FGFBP2, KRT40, LRRTM1, HCN1, BAAT, RALYL, CASR, SLC5A8, GLYATL1, GDAP1L1, DCC, NMRK2, ADH1C, CFAP107, NLRP8, LCE1C, H2AC17, HMHB1, GADL1, VCX2, SHC4, HEPACAM2, CD22, KRT72, BEST3, TAF11L12, KRT38, TMPRSS15, KRTAP6-1, LHX3, FAM25A, ARL14EPL, PAGE2B, KRTAP3-2, AKR1B10, MRGPRX3, CYP1A1, LHX9, H1-5, TRPM3, KLHL14, KRTAP13-4, LCE3A, SYCP1, FTHL17, C7orf33, AIRE, GMNC, ISL1, DAZ1, H2BC6, BSND, PYY, PRSS56, ATP4B, VPREB3, REDIC1, LRRC38, KRT6B, HMGCLL1, SLC22A9, DEFA5, LMX1A, PPEF2, CT83, CEACAM16, GALNTL6, STRIT1, NCAN, SLC22A8, POU4F3, FREM3, NR0B2, AADACL2, ANGPT4, ABHD12B, GBP6, S100A3, ZNF676, SCN10A, CNTN2, C1orf94, TGM3, PON1, COX8C, TM4SF4, MLC1, C6orf15, LRRC53, H2AC14, ALPI, IL33R, PAX5, TNN, MRGPRX1, UGT3A1, KCNH6, ARPP21, EPYC, DEFB4A, MAGEL2, SLC28A2, NPSR1, SUN3, NHLH1, MUC6, KRTAP1-1, NIBAN3, SPRR2B, SSX1, CACNG7, FIBCD1, H2AC21, FLG, AFP, NEUROD6, MYOC, NKD1, PIWIL1, SOHLH1, USH2A, PLD5, ORM1, DSG1, INSM1, RIMBP2, OLFM4, H1-4, BTG4, FABP3, CD177, SLURP1, FCRL5, IGFBPL1, LCN10, BPIFB1, KRTAP3-3, RTP1, B3GNT6, IL37, ZNF729, DEFB4B, TDRD12, IRS4, ASIC2, KRT33B, FCER2, XAGE5, CGB3, H4C2, NR0B1, NR5A1, BEST2, CNMD, MEGF10, TRH, PIP, KLK2, MYL7, KRTAP1-3, DPP6, ADAM18, CDH16, RTL1, KRTAP11-1, LIPF, MYL11, GLYATL2, TUBA4B, LBP, CBLN2, BRINP3, H2AC16, AMER3, FTMT, KRTAP19-1, HBE1, RFPL4B, RHOXF2, DACT2, CSRP3, HMX1, BRS3, MYH6, KRTAP2-1, PRKCG, CSF3, UCMA, DBH, PCSK2, KLK3, DPYS, LGALS14, CXCL5, TPO, RTL9, CST1, TSBP1, KRTAP20-1, UBL4B, SLC13A5, SPANXC, FEV, P2RX3, CGA, NLRP12, CLEC18A, PCDHA6, PRR18, NELL2, DNAH9, TMEM229A, ATP1A2, H3Y1, H2AC7, TENM1, OTOP1, CCKBR, STRA8, ANGPTL5, INS, CYP1B1, TSPY3, FOXI1, VGF, H3C1, SLC16A12, DYNAP, CHRM1, MYBPH, SRD5A2, PSG7, PRR35, SCRT2, IL13RA2, CLVS2, CA10, PRSS54, BPIFC, HNF1A, ORM2, SCRT1, LY6G6D, H3C11, SLC22A2, IL36B, H2AC12, CNTN6, KRTAP13-2, AQP2, VIP, RAB44, HHIPL2, GSX2, KRTAP4-6, LRTM2, FER1L5, SPIC, GAL3ST3, TAS1R3, C2orf78, DCAF4L2, SYT6, PNMA6E, MS4A1, LRRC10, FGF20, F2, CLDN19, DNMT3L, CELA3A, ERVV-2, DPEP3, CALCA, NPPB, NKX2-3, SCN11A, LIN28A, BEND4, H4C4, SHISA9, KIR2DL1, SLC34A2, H2AB1, FGF9, CIMIP1, SMIM43, LCE1F, SNTG2, SERPINA11, CLEC18C, CCER2, SPHKAP, ZIM2, IL38, NPY, TSHR, SLC39A5, PAX2, H1-3, PROK1, HAO1, ASB4, AKR1C4, CLRN1, KRTAP17-1, FGF8, NOTUM, MMP13, KRTAP4-9, VSX2, H2BC7, GPC3, KLK5, GRM3, INSL6, GKN1, GSG1L, DEFA6, POTEG, OTX2, TMEM196, PHGR1, C14orf180, KRTAP19-5, TMPRSS11D, SBK3, GPR83, SPINT3, IP6K3, BARHL1, PTX4, MS4A10, NLRP7, RGS13, DPPA3, OR3A2, ADRA1A, KCNJ16, MUCL1, NTS, SFTPA1, CALCB, QRFPR, DCSTAMP
